Source: Rummagene, which extracts columns of genes from supplementary tables. Genes are given as human symbols even where the study used another organism, and not in the table's order.

Genes (55): C5AR1, PLA2G2A, GFAP, CCL2, IL9, DLAT, IL13, TNF, CD59, IFNA1, SCGB1A1, MX1, IFIT3, IL2, IL10, CHI3L1, OAS2, IL15, OASL, PF4, TLR4, C5, GPT, IL1RN, IL1B, GOT1, FLT1, IL18BP, ROS1, IL17A, NAAA, CD46, PARP9, IFI44, CCL5, FCGR1A, LBP, CXCL10, ESR1, VEGFA, TLR2, IL18, IL6, RSAD2, IL5, IFI27, IL7, CD14, CRP, SFTPD, CR1, IL4, TNFSF10, CD55, IFIT2
Column: pone.0160278.s002.xlsx-Biomarker_Abbreviations-Biomarker_Abbreviation
Caption: in the event of a tie. Data were recorded in a Microsoft Excel spreadsheet (**S1 Appendix**)  Literature data extraction.(XLSX)  Click here for additional data file

Paper: PMC4972355
